Paper: PMC12374948
Gene lists read by software from the paper's tables and supplementary files (Rummagene). Names were converted to human gene symbols, whatever the organism studied; row order is not kept.

Column: jcav16p3403s2.xlsx-Sheet1-Table_S2_Correlated_genes_with_DUSP9_identified_based_on_scRNA-seq_data
Genes (377): MGST1 LARGE2 PPIA CSF1 MAP2K3 ARID1A PHYH RRAS AP1G2 COMMD3 ADGRG1 SEC24B ABCA7 ZNF740 VIM SNX24 CCM2 MAPDA USP28 MPDZ LMO1 MMP1 CYP3A5 NUP62CL PNPLA2 UQCR11 EEF1AKMT1 SPSB3 NCOR2 ZNF18 FAM20A PRRC2B ADCY7 ZNF200 SORCS2 GLI3 KDM2B CYYR1 KCTD18 DENND1A CTSD CGRRF1 KDM2A DHX37 NDUFA5 AMMECR1 KIF25 UMPS ZNF117 FAM89B ADAM17 FTH1 SCPEP1 ALPK1 ACTR6 ALDH3A1 MSR1 DNASE1L1 SLC47A2 EOMES SYT8 SH3YL1 ZNF658 EOGT SMCO4 PLXNC1 STMN1 SELENOP SPAG5 HPGD CEP170B ABRACL ENO3 CD59 GJA1 PSAP DNAJC21 ZNF713 ZNF619 EFNA1 C15orf61 MEMO1 FXYD3 SMARCA5 FOXB1 USP22 CLIC3 PDCD2 KRI1 RERE FAM228B PHLDA3 ZFR MICOS10 WLS ECI1 NIPAL3 KRT15 NFKBID CFAP119 E2F4 COMMD6 CMC4 NICOL1 ZNF35 SLC66A2 NAA60 TP53I3 MAPK12 REEP6 MTURN CFAP68 SRGAP3 RAP2A BAZ2B TMEM168 NSUN5 TMA16 TMEM243 CRIP2 TCAIM CAPN1 FBXO8 PPARA ANKS3 C1R GPX7 IGFBP7 WNT16 C8orf82 GLUL PDZK1IP1 PYROXD2 FAT1 INTS1 CLCA2 HS6ST1 IDS PYCARD PAFAH1B2 RIN2 PCDHGC3 BHLHE41 BGN MRC2 VEGFB ZDHHC12 SFRP1 INPP4A DHRS3 METTL9 NR4A1 TRMT13 ZNF14 BIRC2 MDK ANKHD1 PCNX1 SYNE1 SSU72 C20orf144 HAUS6 CCPG1 ATXN7L2 PINK1 TSPOAP1 DCP2 XKR9 HCFC1R1 TRIL ARMC7 VMAC ALS2CL TCF7 ZNHIT2 CNFN ZNF772 DST CHTF8 NDUFA1 HLA-DRB1 KRTCAP3 FASN APOD SSPN TBCCD1 TCEAL9 INTS14 H3-3A PLEKHH3 SSR4 DDB1 NREP TRIM6 SEMA3C XRRA1 CLDN1 COA5 FBXO32 RAC3 ACTB PFN4 FCGRT POLR2L ZNF254 MFSD11 FOLR1 LGALS3BP PLAAT4 ZNF114 HSPG2 BTBD8 MXRA5 HMGCS1 LRIG3 XCL1 BTN2A1 TRIM28 PJVK USP11 TRAK1 RET SOCS6 SLC35H1 HABP2 ASS1 CLK2 CEP20 MARK1 JAG2 KRABD2 PIP4K2C ACIN1 IQCE RETREG3 PXN MMP13 ARRB1 FADS3 TCF7L1 ZFAND5 FAT2 GLRA3 PXDC1 ADAT3 YPEL5 LRRC45 TIMP3 EXOC1 MORN4 KCNJ2 TTC17 FSIP2 EPN3 GK ZNF83 BID CTR9 CLEC7A SULF2 BMF EPHB6 RRAS2 SNN FLOT2 LDHA IFT25 FUT8 CNTN5 SNCG TRMO PTK7 NUBP1 NCKAP5L PRKCE CACNG4 IKBKB C8orf48 CPEB3 ZNF821 DUSP9 FNDC3B CD81 ABHD17C TPRG1L MAN1A2 PRR5L NETO2 RPL7L1 CREG1 GMFG TNS3 CTSO PHF3 HEG1 ADD1 CCL4L2 MMP17 RBM4B LGALS1 PMF1 DNMT3A ZSCAN5A SLC7A5 SELENOH AHNAK SYDE2 ATG13 BCL2L10 TMEM140 CTSL CDH3 NHSL3 LRRC58 ZNF681 SPINK2 MANBA SERINC1 OSBPL6 PTPRF COX6B2 ADAMTS15 BOC CDKN1C FARP1 PRAF2 NDUFB4 ZNF528 CBFA2T3 TUBA1B SLC66A3 RAB43 EPOR DHRSX VPS9D1 KIF9 PIP5K1A WDTC1 CNTNAP3B DCAKD MMP2 PBXIP1 LRP5 APP TMEM200A GNS STX10 WBP4 SHROOM4 THEMIS2 CLEC1A BORCS6 RCOR2 SLC35A5 GPX4 ZSCAN31 COQ9 COBLL1 PPP3CB NR2C1 EFHD1 CYB561D2 PROSER1 UBR2 OBSL1 CRACR2B C1S SIPA1 SPECC1 NUDT22 ANAPC10 RFC3 TPST2 H3C10 ABHD8 MYLIP ZNF710
